Paper: PMC10876937
Gene lists read by software from the paper's tables and supplementary files (Rummagene). Names were converted to human gene symbols, whatever the organism studied; row order is not kept.

Column: 41698_2024_528_MOESM2_ESM.pdf-2-Proteins
Genes (51): ADCK5, ASS1, BDP1, BTBD8, C1orf167, CALML5, CASP14, CCDC71, CD99, CDKN2D, COL14A1, ETNK1, FUNDC1, GSTM5, HBG1, HERC6, HROB, IGF2BP1, KIAA1549, LRRC32, MAP1B, MMACHC, MRPL34, MT-ATP6, MT-CO1, MT-ND1, MT-ND5, MYO10, NEK5, NES, NOL3, PABIR2, PDCD2L, PLEKHG2, RASAL1, RC3H1, RSAD2, SLC25A6, SMURF2, SYS1, TGFBR1, THAP4, TMCO4, TMEM258, TUSC2, UCHL1, USP18, ZBED8, ZBTB38, ZNF397, ZNF667

Column: 41698_2024_528_MOESM2_ESM.pdf-3-PBXIP1
Genes (64): ABHD3, ACD, ADI1, AKR1C1, ALG12, ASNS, ASTE1, ATF6, B3GALNT1, BTBD7, CCDC171, CDKN2A, COX11, COX6C, CSAD, DEPDC5, DHX58, DIP2A, DLAT, DMAC2, DRAM2, E4F1, EIF6, FARP2, FUNDC2, GGT7, HPGD, IFIT2, KCNQ5, LIAT1, MAML3, MR1, MTERF1, MYC, NDUFA6, NXN, PABPC1, PPP3R1, PPTC7, PRXL2C, PSAT1, PTPN14, RAC3, RAF1, RPL35, RPS29, RTKN, S100A7, SCIN, SDHC, SLC25A11, SLC25A22, SLC25A44, SLC25A5, SLC35B3, SLC4A7, SOX11, TOR3A, TRIP6, TTC9C, UBE2A, USP30, USP38, YAF2

Column: 41698_2024_528_MOESM2_ESM.pdf-4-BP2
Genes (63): AKIP1, BCL9, CBR4, CCDC28A, CFAP36, COX7A2L, COX7B, CRY1, CSNK1G1, CTDNEP1, CTPS1, DMPK, EXTL3, FASN, FLNC, HSDL1, IFI44L, KLF2, KMT5C, MAP2, MECR, MRPL3, MRPS18C, MYB, NDUFAF6, NDUFB11, NFE2, NKIRAS2, OSTC, PCBP2, PDP2, PET117, PEX11B, PLPP1, RAB22A, RDH11, REXO1, ROMO1, SERAC1, SLC15A3, SLC25A15, SLC25A25, SLC25A3, SMAD5, SMPD4, SMYD4, STAMBPL1, SWI5, TMEM101, TMEM164, TMEM259, TMEM62, TMTC3, TTC4, TUBA8, TXNDC15, UQCC2, VDAC3, ZBTB41, ZMYM5, ZNF296, ZNF496, ZSWIM3

Column: 41698_2024_528_MOESM2_ESM.pdf-5-RPH3AL
Genes (63): ACOT13, AIMP2, ALKBH1, ATAD1, ATP5IF1, CCDC77, CHDH, CNOT6, COCH, CRTC1, DECR1, EDC4, EEF1A2, ETFA, F13A1, FBXO11, FBXO42, GFI1B, GPAM, HARS2, HBZ, HELZ2, HMGCL, HOOK1, IBA57, IFI44, IFIT3, MAP4K3, MRFAP1, MRPL4, MRPL51, MTIF3, MTX2, NDEL1, NDUFS5, OAS3, ODR4, PDF, PDP1, PIAS2, PIAS4, PMM1, PSMB3, PYGO2, PYHIN1, RFXANK, RPAIN, SAMM50, SMAD1, SOD2, SUCLG1, TAGLN, TFDP2, TMED2, TMEM9B, TRAPPC1, TSFM, TUBAL3, TYW5, UQCRC2, ZKSCAN3, ZNF414, ZSWIM1

Column: 41698_2024_528_MOESM2_ESM.pdf-6-CHST2
Genes (63): ACAD10, ANGEL2, ANTKMT, ARID5A, AUH, C5orf63, CLIP4, CNBP, CNN3, COG5, DEF8, DTNB, EIF3G, FAF2, FAU, GAS6, GLRX2, GMCL1, GOSR2, GTF3C6, GTPBP8, HACD2, HGF, HIBADH, IMPDH2, KHDRBS3, KIAA2013, KRT8, LRCH4, LRRC8B, MAPKAPK5, MIMS2, MPC2, MRPL53, MRPS11, MT-ND2, MXD3, NDUFA8, OASL, PAWR, PEX14, PIP5K1A, PIP5K1C, POC1B, POU2F2, PRUNE2, RASGRF2, RHOT2, RIMOC1, RNF25, RPUSD4, SLC35F6, SLC7A6, SNRPF, SP140L, TARBP2, TIMM22, TMEM70, TUBB4B, VANGL1, YARS2, ZBED4, ZNF480

Column: 41698_2024_528_MOESM2_ESM.pdf-7-KIF3C
Genes (64): ACSF3, ANKZF1, BTBD1, BTG3, C1orf122, CARM1, CCNK, CKAP2L, CLIC3, CNPY4, CYC1, DESI1, EIF2S3, FASTKD5, FIS1, GBA2, GLB1L2, GMNN, GON4L, GSK3A, GZF1, IL13RA1, IMMT, IVD, JAGN1, KRT80, KTI12, LAMA4, LETMD1, LGALSL, MAIP1, MTMR9, MTX1, NDUFB6, NDUFV2, NLRP12, OTUD5, PNPT1, POGK, POMGNT1, PPM1L, PPP1R15A, PRR15, PTGS2, RANBP1, RPL38, SLAMF6, SLC25A23, SLC25A36, SLC25A4, SNX16, SUOX, TAMM41, TBC1D24, TMEM106B, TMSB10, TTLL12, TUBB2A, UQCRC1, ZCCHC2, ZFAND3, ZNRD2, ZUP1, ZXDC

Column: 41698_2024_528_MOESM2_ESM.pdf-8-BOLA3
Genes (62): ACOT9, ATRAID, ATXN7L2, C22orf39, CD276, CDK4, CHD2, COQ9, COX5A, CPD, CRYAB, CTNND1, DAP3, DPYSL5, EPHX2, FBXW9, GPR108, HSD17B10, IARS1, IP6K1, ISG20, L2HGDH, LIAS, LLGL1, METTL26, MLXIP, MPDU1, MRPS16, MTCL2, MTUS2, NDUFA2, NDUFS1, NUP54, PCED1B, PKIB, POLR2M, RAB2B, RMI2, RPL7A, RUBCN, SLC25A10, SLC25A16, SLC29A3, SNX7, STXBP4, SUMO2, SUSD1, TACO1, TCF19, TMC6, TMEM147, TMEM223, TMEM39B, TMEM69, TP53, TSC22D2, TUBA4B, VDAC1, VPS13D, ZNF121, ZNF160, ZNF511

Column: 41698_2024_528_MOESM2_ESM.pdf-9-PTPMT1
Genes (61): ACAD8, AFG3L2, BABAM2, CCDC90B, CCSAP, CDK7, CEBPZOS, CHCHD6, CLIC4, CLP1, CMTR2, COQ8B, CSNK1G3, DCAF4, DYNLRB1, EPCAM, FAABTP, FBH1, FBXL15, GATB, GGNBP2, GTPBP3, HACD3, HIKESHI, HSD17B7, HSDL2, HYCC1, ISOC2, JAK1, JARID2, LAPTM4A, LYRM4, MAZ, MDH2, MRPL22, MT-CO2, MTRF1L, MX1, NDUFV1, NEK9, OXLD1, PABIR1, PRPF40B, PRSS21, PSMB2, QTMAN, RBM7, RLF, RPS25, SLC19A1, SLC25A13, SLC25A28, SLC25A35, STRADB, TFB1M, THEM6, TXNL4A, VDAC2, ZBTB44, ZFAT, ZNF440

Column: 41698_2024_528_MOESM2_ESM.pdf-10-XPA
Genes (64): AAAS, ABHD12, AKAP10, ANKRD50, AOC1, ATP10D, CCDC127, COQ3, CTTN, CXCR2, DFFB, DLL1, DOCK4, DOLPP1, DUS2, EAPP, ELP3, ETFRF1, FAM8A1, GAMT, GFM1, GFM2, GOT2, HDAC10, HHAT, ISCA1, LIMCH1, MMAA, MRPL57, MRPS30, NDC1, NDUFAF7, NDUFB3, NDUFB7, NEK3, NEURL4, NSUN4, NUP155, OSGEPL1, OXA1L, PIP4K2C, PPT1, RBM18, RDH14, SACK1D, SEC61A1, SESN2, SFXN5, SLC2A6, SLC39A1, SNRNP35, SNRPB2, SRR, TAF12, TAF3, TEFM, TIMM9, TK2, TMEM205, TPD52, UACA, WDR48, XPR1, ZNF395

Column: 41698_2024_528_MOESM2_ESM.pdf-11-TCEANC
Genes (64): AASS, ABAT, ADRM1, ALG8, AMD1, ARHGDIB, ATP5MJ, BBS7, BUD31, C2orf42, CASK, CCDC32, CCNB2, CEACAM6, CHCHD10, CNIH4, COQ6, COX5B, CPA3, DCAF17, DTWD1, EIF3F, FITM2, FOXRED1, GGCT, GLCE, GTF2B, HSPB1, HUS1, ICMT, LILRA3, MBLAC1, MEX3C, MIMS1, MRPL20, MT-ND4, MTFMT, NDUFB10, NDUFS4, NF2, NMD3, NNT, NSDHL, NUBPL, PANK1, PDHA1, PFN2, PIR, PNMA2, SCARB2, SEC14L2, SPATA2, ST3GAL4, TIMM44, TM9SF3, TMCC1, TMEM237, UBE2D2, UQCRQ, WWC3, ZKSCAN8, ZNF260, ZNF561, ZNF785

Column: 41698_2024_528_MOESM2_ESM.pdf-12-SPRTN
Genes (64): ACAA1, ACOT2, ARHGEF17, ARMCX3, ATP5PO, AURKB, BLOC1S3, BPHL, C16orf54, CDPF1, CNNM4, COL5A1, COX7C, CTCF, CTH, DRAP1, DYNC2H1, ECI2, EEFSEC, EFEMP1, EIF3E, EMID1, EPM2A, GPR107, GTPBP1, GTPBP10, HSPD1, IDH3B, ISG15, KIF3B, LRATD2, MAFF, MFF, MRPL19, NDUFS8, NUP93, PDE3A, PER1, PEX16, PIGV, PLK1, PREPL, PRF1, PRICKLE3, PSMB4, PTP4A1, PUM2, R3HDM2, RBFA, RNF13, RPL22L1, SASS6, SELENOK, SERPINB2, SETD6, SH2D4A, SLC25A20, SLC9A1, SRGAP3, ST8SIA4, TCEA2, TMEM126B, TSEN15, TTYH2

Column: 41698_2024_528_MOESM2_ESM.pdf-13-CD93
Genes (64): ADARB1, AFDN, AJUBA, ALDH18A1, ATP1B1, CSF1, CSPP1, CYP4V2, DBT, DCP1A, DCP2, DMAC1, DNPH1, DPM3, DSC3, EIF2AK3, ENY2, FASTKD2, FLYWCH1, FNDC3A, GADD45GIP1, HLCS, HOMER1, IKZF5, MALSU1, MANEA, MARCKSL1, MCEMP1, ME2, MIS18A, MLYCD, MMUT, MRPL11, MRPL40, MRPL54, MRPL9, MTCH2, MYO19, NBEAL1, NDUFA11, NDUFAF2, NDUFV3, NRF1, PBK, PGS1, PHC1, PI4KA, PIGA, PPP1R37, PRMT7, PSMG3, PTGR2, RBM48, RPP30, RSPRY1, SERPINB4, SLC27A4, STK35, TOPORS, TXNDC9, UBQLN1, YIPF4, ZNF219, ZNF668

Column: 41698_2024_528_MOESM2_ESM.pdf-14-CEBPG
Genes (53): ABCC3, ABCF2, ABHD11, AMACR, ARL4C, BAHD1, CCNQ, CDCA2, COPS4, COX4I1, CPT2, CSF1R, CYP20A1, EIF1AX, EIF3A, ENSA, FAAP100, GALNT10, GCDH, GFPT1, GNB1L, GNPTG, GPN3, GSS, HEMK2, HSD17B8, ITPR2, JUN, MRPL10, MRPL12, NDUFA9, NDUFS6, NQO1, PDE5A, PLEKHF2, RABEPK, RETN, RIOK3, RPL27A, SLX4, TAF1C, TBC1D16, TEDC1, TM9SF4, TMEM230, TRIM3, TRMT10C, TRMT61B, TSR3, TTC13, UBAC2, WDCP, ZNF710

Column: 41698_2024_528_MOESM2_ESM.pdf-19-Description
Genes (9): CD14, CD19, CD34, CD38, CEACAM8, FCGR1A, KIT, NCAM1, PTPRC
